Paper: PMC5520206
Source: Rummagene, which extracts columns of genes from supplementary tables. Genes are given as human symbols even where the study used another organism, and not in the table's order.

Column: bjc2017143x3.docx-0-Protein
Caption: Click here for additional data file
Genes (5): ATG16L1, ATG7, ATG3, ATG12, ATG5
